Paper: PMC3224145
Source: Rummagene, which extracts columns of genes from supplementary tables. Genes are given as human symbols even where the study used another organism, and not in the table's order.

Column: 1471-2164-12-232.nxml--gene
Caption: lower FPR than that found for the GWAS of the CHILLP8 measurement, which reported 6**3**  Significant (P < 0.0001) SNP in the GWAS analyses of CHILLP8 and P8FATproximal SOX14proximal SEMA3DUNC5CTNCXKR4distal XKR4SUCLG2proximal LOC615631DMC1proximal ZNF474TLE1NSMAFTOX
Genes (8): DMC1, NSMAF, SUCLG2, TLE1, TNC, TOX, UNC5C, XKR4
